Source: Rummagene, which extracts columns of genes from supplementary tables. Genes are given as human symbols even where the study used another organism, and not in the table's order.

Genes (5): SLC6A3 TH GAPDH SLC18A2 DDC
Column: ijms-24-00733.nxml--Gene_Name
Caption: mRNA level was calculated using the 2−ΔΔC(t) method [66]. Primers used are indicated in **Table 3**  The nucleotide primers used in this studyTHDATVMAT2AADCAADC to test alternative splicingGAPDH

Paper: PMC9821222
